Paper: PMC12631084
Gene lists read by software from the paper's tables and supplementary files (Rummagene). Names were converted to human gene symbols, whatever the organism studied; row order is not kept.

Column: fneur-16-1690767.nxml-Table_1-Biomarker
Genes (5): C3 CRP IL17A IL6 NR3C2
